Paper: PMC2992213
Gene lists read by software from the paper's tables and supplementary files (Rummagene). Names were converted to human gene symbols, whatever the organism studied; row order is not kept.

Column: zdc2684.nxml--Nearest_gene
Caption: only fasting insulin, and 1 SNP with both fasting glucose and insulin (listed in **Table 3**)  Meta-analyzed interactions between daily whole-grain intake and genotype for select SNPs for fasting glucose and fasting insulin in 14 cohorts*SEPROX1GCKRG6PC2ADCY5SLC2A2DGKB/TMEM195GCKSLC30A8GLIS3ADRA2ATCF7L2CRY2MADDFADS1MTNR1BC2CD4BIGF1
Genes (16): PROX1, CRY2, G6PC2, TCF7L2, GCKR, C2CD4B, IGF1, MTNR1B, ADRA2A, GCK, GLIS3, ADCY5, FADS1, SLC2A2, MADD, SLC30A8
